Paper: PMC7335305
Gene lists read by software from the paper's tables and supplementary files (Rummagene). Names were converted to human gene symbols, whatever the organism studied; row order is not kept.

Column: ijn-15-4717.nxml--Formulation_Code
Caption: runs in different compositions with their responses, ie, PS, EE, and DL depicted in **Table 2**  Formulation Design-Based Composition with Actual and Predicted Results of Particle Size (Nm), Entrapment Efficiency (%) and Loading Capacity (%)A (%)Actual ValueF1F2F3F4F5F6F7F8F9F10F11F12F13*F14*F15*F16*F17*
Genes (10): ATP5PF F10 F11 F12 F2 F3 F5 F7 F8 F9
